Paper: PMC12677704 (part 2 of 5)
Source: Rummagene, which extracts columns of genes from supplementary tables. Genes are given as human symbols even where the study used another organism, and not in the table's order.

Column: ADVS-12-e04088-s001.xlsx-S6-Unnamed_2
Genes (977): CLDN16, TMEM14C, MCOLN2, TPM1, PTGR1, RPS14, DMKN, INPP5D, TMEM52B, IGBP1, PLOD2, MRC2, ELAVL4, TPI1, RHOC, EIF3K, QPCTL, CCDC121, RAB34, CCR5, H2BC21, PAFAH1B3, EFEMP2, EIF3L, APBA1, NDUFB2, PPT1, SSPN, CCDC146, ASB2, ADRB1, TUSC3, ERP27, VSTM4, GPSM3, SH3KBP1, EEF1D, MYO1B, SCD5, C3, CSRP2, NARS2, CMTM8, CALHM6, RAP1GAP, EMP3, H4C6, SNX22, COX6B1, MT-CO1, SCX, NQO2, CHRNE, SNAI3, ACSL5, ATP5PF, ATP1B1, MYL12A, PHETA1, ADGRF1, TXNIP, ARHGAP15, TXNDC12, CSF1R, RPL15, PIK3R5, GPR157, COX4I2, TM7SF2, CCDC138, OSGEP, FXYD5, CAP1, LAMB3, HLA-DRB5, FMNL3, TRPM4, COX4I1, ARHGDIB, GPX4, SCARA3, CPE, RHOA, LRRN3, HPS3, AP1M2, PRSS23, PFN1, UQCR10, RAB32, ITM2B, ID4, IL36R, ST18, HIGD1B, PTRHD1, C17orf107, MT-ND1, ASGR2, OBSCN, TANC2, ARL3, MT-ATP8, PLEKHA4, MRPL9, FOLR1, NUDT8, IRS1, TPD52L1, TTC19, SULF2, SELENBP1, ADIRF, ARPC3, ABI2, CFAP68, MYCL, COXFA4, SPINT2, FZD2, CEP126, SORL1, EFNA4, RPL5, CEP70, RPS18, ERBB2, BEX4, H4C3, HDAC5, HLA-DMB, PDLIM1, TMEM125, PLS3, ATP11A, ZNF32, APRT, MGAT4C, RAB25, MUC15, TSEN34, HLA-DMA, TSPAN15, MALT1, FSTL3, RPS27, ATP5MC2, NME5, LAT2, GSTO2, MTDH, TLE3, RPL27A, LTC4S, PLXDC2, MYH10, SUPT3H, SKP1, ABO, SLC22A31, CPT2, SELENOW, TGFBR1, ANTXR1, TVP23C, SCIN, CST3, KCNMB1, NBDY, FOXE1, SCAF11, PDE8B, TGIF2, KANSL1L, FCER1A, GPX1, HLA-DPB1, CNN3, PM20D2, SLC8A1, RPS26, HLCS, CCND2, FIBP, METTL6, RPL34, CERK, PSMG4, YPEL3, TMEM14B, CDH1, SPNS3, TATDN1, SEMA4C, CITED1, ENPP5, VASN, TTLL3, CARD9, RTRAF, SLPI, GNG5, DUOXA1, IL13RA1, RPLP1, PIN4, NID2, RAPH1, BTAF1, PSMA7, COQ2, DCDC2, WFDC2, PCSK2, TGFB1I1, FCGR2B, BEX2, RAC1, KHDC4, TFDP2, ITGA6, EEIG2, PKDCC, HPN, PPARD, TAX1BP3, PTAFR, SURF2, MEIKIN, DNALI1, COPS9, LEKR1, DRC8, TLN2, IDO2, ZNF804A, ADAM28, NUPR2, SYNE4, ACTR3B, NDN, MAML3, TENM4, LARP6, SMARCA1, MARVELD2, METTL27, P4HA2, ITGB2, TSPO, COX6C, ZFP36L1, NKAPL, MAN2B1, PSMC5, S100A11, SRP14, CAMK2N1, PABPC3, TCEA3, SALL1, CFI, ANGPT1, LIPG, FCGR3A, PGF, NT5DC2, PIGS, NRCAM, PCK2, RPS2, SAP25, SCO2, RGS10, C1QC, RNF130, MOB3B, RTN4RL2, LUC7L3, CROT, SUSD3, MORN1, H2AC6, RASA4B, RPS15, KLHDC8A, CBFA2T3, AMZ1, ANKRD13D, ECRG4, CPXM1, FBRSL1, TMEM163, MGST2, HLA-DPA1, OTUD4, CCDC200, SERPINA1, TMEM238, ZFP36L2, CAMK1D, UXT, TYROBP, SLC9A7, IGFBP6, ETHE1, CCS, SH3BP4, SORD, FUT7, AIF1, METTL18, ETV6, FBXO2, TMEM134, IFI30, RNF24, P2RY14, NANOS1, IFNGR1, SLC66A3, SAMHD1, CCDC57, EFEMP1, MNDA, ABTB2, PSMD10, IMPDH2, LRPPRC, C20orf96, CAPS, ARL5A, NEK11, PLEC, UNC5B, RNF128, HLA-DQA1, SMDT1, CALB2, SPTBN4, MBIP, CD74, STXBP6, DHRS7, IRX3, IGSF6, MT-ND3, NIPSNAP3B, PRKCA, GNAI2, GPM6B, OCEL1, SERGEF, NELL2, ATP5PD, ELK1, PRCP, RTN1, SMIM5, GTF3A, APBB1, COXFA4L2, PAXX, MTHFD1L, PARM1, PYCARD, RPL22, DDR2, ARHGAP31, SLC26A4, MT-ND2, PSTPIP1, ATP5F1E, RAI2, RPS5, ATP8B4, ZSCAN5A, TGFBI, DLGAP1, OTULINL, LPAR5, ENGASE, DUOX2, ISLR, SF3B1, MT-CYB, CPNE1, BLNK, PRR15, DUOXA2, OLFML3, PPP1R14C, BANP, DOCK5, GATD3, ZNF618, IMPA2, TMA7, TMSB4X, DCK, BEST1, TREM2, ERAP2, NRARP, GIMAP7, FGGY, ULBP2, TMEM243, PEMT, MBP, H2BC26, TPPP3, PCSK1N, PAIP2, ISYNA1, LMO7, MT-ATP6, DEF6, OTOS, ZNF335, LIPN, EID1, DNAI2, TMEM109, FHIT, SLC16A4, RPLP0, HMGN5, DIRAS3, SMIM1, COX7A1, MACROD2, CD300A, SLC22A17, LRATD2, SLC39A10, GPR35, TBC1D22A, RPS13, BANF1, NPTN, PCMTD1, MORF4L1, CYBC1, TRPS1, CFAP119, KCNQ1, DACT3, KCNK15, NEK10, COX7C, ECI1, OFD1, ZBTB46, MT-ND5, SPDYA, SEMA6B, CCR2, PTMS, SHC1, SIPA1L3, NECTIN3, HLA-DQA2, RHEBL1, AGR2, MZT2A, S100A2, NDRG2, LGALS1, CLIP2, DNAH17, TSTD1, CACNA2D3, B9D1, PKIB, PDE4A, PDGFRL, CYBA, ADGRB3, SNX7, RPL31, EOLA2, MICAL2, PPIB, ARG2, SPNS2, HSF2, HACD4, NME3, PDE1A, INTS14, ASS1, TLR10, CRB3, CKLF, MEX3B, HTRA1, TSHR, HCLS1, UTS2, CCND1, APBB3, GNA15, IFT57, VASH1, RPS3A, HLA-DQB1, RABAC1, CRLF2, OST4, LPIN2, ZNF467, S100A4, CGNL1, C1orf162, SDK2, P2RY6, IGFLR1, SACM1L, CDC50B, S100A13, PON2, OGA, ZSCAN18, HINT1, MANBAL, COPS6, FRMD4B, COMMD6, MT-ND4, CD9, IGFBP3, GLIPR1, CFL1, MEF2A, ATP5IF1, RPS7, TGDS, RXRG, RASAL1, CCDC50, PTTG1IP, AIG1, MAL, MPST, SORCS2, VIPR1, H1-2, GPX3, PFN2, ENHO, JAZF1, GGTA1, SNRNP27, MAN2A1, EBPL, IL10, TSPAN1, TP53I13, CLEC4F, ZNF385A, LSM2, PLSCR2, KLHDC9, HIC1, ARMH3, SVBP, CX3CR1, KCNK5, ST6GAL2, GSTA4, SHISAL2A, GAPDH, ATP6V1E2, DENND6B, DUSP22, EPCAM, TNFRSF12A, TBXAS1, CD1D, CALD1, SERINC5, PHPT1, MAOA, APEX1, GIMAP4, KCTD20, MGMT, MB21D2, P2RY13, KLHL21, RNASE6, FAAP20, CTSH, TEX14, LRP4, NEURL3, MAP4K1, TMEM215, ECI2, DNMBP, KLHDC2, CCDC80, HMGN3, CLNS1A, KCNJ15, DRC11, MS4A4E, DNAJC22, MRPL2, TTYH2, RNF227, CNMD, SELENOM, SCRN1, ADGRG1, FOXK1, GALNT3, GNPTG, NSMF, MORC4, CHRNA6, MPZL2, TM6SF1, DCLRE1C, TVP23A, MT-ND4L, STAP2, IGLON5, SNRPD2, ARHGAP36, HLA-DRB1, ANGPTL1, HEBP1, SDHAF3, PLEKHA6, VPS28, DYNC1H1, BMP6, LRIG3, HLA-DOA, PITPNA, HBB, ALPK2, RBX1, ROBO3, COL8A1, PRDX5, MCF2L2, LPGAT1, ATP1B2, TRABD2A, IDH3B, SLC25A26, MT-CO3, PDE2A, DOP1B, CIITA, ARL6IP5, RPL36, LPCAT2, LILRA2, PLEK2, GTF2I, MYG1, MXRA7, CDK2AP1, GHRL, DUOX1, ITGAM, MYL12B, MZT2B, GPX7, ANGPTL4, TMEM219, PTMA, GPR65, NCR3LG1, MARCKS, KDELR3, DOCK4, NUDT3, ZMYND8, STK33, C2orf92, RB1, TG, ERGIC1, PDIA3, PAX8, NLRP1, HMGN1, PPP1R16A, LRMDA, YWHAB, PLAAT3, PROC, CCDC106, CYRIB, ABHD17C, EPHB6, PILRA, PRKCZ, HMGB1, LST1, HOMER1, GPAT3, HSPA6, MAGEF1, P3H2, S100A1, FCGR2A, TRERF1, NCMAP, FLRT3, MAP2K5, FKBP7, TMEM63B, TCEA2, PCOLCE, CLDN1, ECE1, LRRC23, ZFAND2B, PLEKHA5, COL9A2, TMEM98, S100A14, ATF7IP2, SDSL, ANXA5, CCDC191, CLDN10, COTL1, ZFHX3, HOOK1, PLP2, ATP5MG, MATN2, BECN1, TENT2, RPL18, CLEC4A, S100A6, UPK3A, CNFN, CD24, BTF3, MPG, CLDN7, BHLHE41, FHL3, ARSG, CCSER1, ZNF627, COX5B, CAPZB, COL14A1, LPAR6, MYL6, ZNF710, RPS19, SULF1, ARMCX6, BCO2, NPNT, DAPL1, CLIC3, ASTL, CKB, IGSF1, CD300LB, CLEC10A, ADAMTS10, MOK, AZIN2, NCAPD3, OCIAD2, AXL, VSIR, HLA-DRA, LMO3, NPC2, FAM149A, NTRK2, SYK, ZNF791, EPS8, ABI3, GSTP1, FAM161A, TSPAN6, CSTPP1, GAPT, SESN3, TMEM273, RPL23A, PARVA, JAML, INPP5J, ADGRF5, ATAD3C, KCNJ16, PDZK1IP1, ABHD14A, METTL26, SCAI, VTI1B, MANF, TBX3, RPS19BP1, FCGBP, NCKAP5L, ILDR1, UFL1, BMERB1, MIA2, PEBP4, MS4A6A, PLCE1, DNAJC4, NUDT14, TMSB10, RPL18A, IFT88, BICDL2, C1orf35, UBAC2, ZNF81, ZCCHC12, TUBA1B, UBXN1, MDK, ACBD6, FNDC4, DTD1, TENT4B, NKX2-1, AQP5, PRSS8, GAB2, SLC7A7, ZNF516, LTBP4, CDYL, OGFRL1, SEM1, WNT2B, PTGS1, H1-4, SLC7A11, SYNJ2, HNRNPA2B1, DNAJB5, RFX8, TCERG1L, C16orf89, C1QB, RPL14, P2RY1, CHST1, PLAC9, PRKCI, ELMO3, RPS6KA4, IFT25, CTF1, KIF9, AKR1B1, REV3L, UBA52, PGLS, BRK1, GATD1, PAK1, ZBED2, PRDX2, VPS13D, ZUP1, FCER1G, CELF6, IFTAP, PRSS2, PPIH, ORAI1, SMIM29, GPR108, VAMP8, SNX33, DRAP1, GPANK1, YWHAH, CLU, SCG5, KCNC3, BCAM, PTPRC, KRT18, RASEF, BMP8A, RCC2, NOD2, TRAPPC6A, CFAP161, ARMCX4, LITAF, HARS2, LY86, ITGAD, GIPR, MAGED2, SUMO2, ALOX5AP, GTF2IRD2, DEGS1, FGL2, PSME1, CD81, TACC2, CORO1A, HGSNAT, TLR7, ZFAND1, SLC8A2, CADM1, SLC26A7, PADI2, FAM162A, FNDC1, H1-0, RPS23, MAP9, ADAM8, SDAD1, ACTB, RNASET2, HHEX, FRMD3, ADGRG5, LSP1, C3AR1, PRRC1, RPL29, TMEM8B, KLF16, ANXA2, PTTG1, MEF2C, H2AC12, COA4, EEF1B2, KRTCAP3, DNASE1L2, NPHS1, NDUFB11, CPVL, TST, FHL1, PQBP1, LDOC1, PLD4, C1orf56, ATRAID, CRYGN, TRIM36, SSBP1, PHTF1, CLEC9A, RPL37, MT-CO2, SGCE, RPS24, NDUFA3, PALD1, RPL39, ZSCAN31, TCEAL4

Column: ADVS-12-e04088-s001.xlsx-S6-Unnamed_4
Genes (902): ATRIP, DUSP2, GOLGA8A, CASS4, LCP1, SF3B2, SERHL2, NFKBID, HSPA1A, PHF3, AKIRIN2, CNPY3, TRA2B, TIPARP, EGR3, STN1, TPI1, SLC2A1, HLX, PRXL2C, HNRNPA2B1, ARHGAP9, BAZ2B, PCBP1, CD207, DDIT3, CCL3, NBN, CLEC5A, HLA-DQB2, CHPT1, CWC22, FPR1, SPRYD7, ZFP36, PADI2, UTF1, SCNM1, LMO2, ATG14, TRIB1, SFPQ, CHORDC1, TREM1, GNAI2, MNDA, BCL7C, ID2, NUCLEOLIN, RGS16, SH3KBP1, PHF11, GHRL, HPGDS, SNAI1, CD1C, EXOSC10, P2RY14, SSPN, HNRNPD, STK38L, TNFSF18, BEND5, SNAP47, CLDND2, PHF20L1, VPS36, C1orf162, HCAR3, PDK4, GADD45G, NR4A2, LYPLA1, CSF2RA, HCLS1, TIA1, ADGRG1, RGS14, MPC2, ELOVL1, CYCS, UCK2, OTULINL, PPP1R15B, SAV1, IL13RA1, SAP30BP, GDPD1, OPN3, RSU1, METTL13, SCIMP, RNASE6, STAMBPL1, RGCC, ASGR2, LPAR1, TM6SF1, CDC123, HSPH1, ADPRH, YWHAH, JAML, SHTN1, TLR10, ERC2, SUCNR1, ENTPD1, MPST, CREB5, MSN, C11orf21, NIPSNAP3B, VEGFA, UBL3, MS4A6A, MAP10, UBE2K, C3AR1, STX6, RGS18, PTGER3, TMEM273, GNAI1, SAT1, DAGLB, TES, LMBR1L, MCL1, SH3BP4, SLFN12, RSRC2, SNCA, IL18R1, NFIL3, DNAJB1, OSBPL11, GALK1, SWAP70, EFHD2, SUPT5H, ZC3H15, CD1D, BRK1, IFNGR1, PRDM1, BNIPL, ARHGDIB, ST3GAL6, CHKA, DUSP6, CCR2, GZF1, SPNS3, BCO2, P3H2, PPP1R10, SLCO4A1, RAB32, NIBAN1, KCNE5, CHMP1B, POLR1F, CRACDL, ZNF580, AIDA, TMEM71, TNFSF4, GPX1, RASA2, CHEK2, SHISAL2A, CCL3L1, POLR1D, DUSP1, AKAP17A, KLF6, PPA1, MRTFA, TMEM39A, UBE2Q2, SGK1, RHEB, BCL2A1, PPP1R18, SUZ12, HLA-DMB, CCNL2, CKB, MTIF3, GEMIN7, LST1, CCDC125, TIPE3, DBI, ZNF503, P2RY13, ZBTB16, PHACTR1, DOK1, SNX7, CHD1, SH3BP1, RPS6KA3, CTTNBP2, EIF4A3, ATXN3, FOS, CX3CR1, KIF17, CALHM2, PIGBOS1, TLE5, BCL2, APOL4, CD300A, LAT2, CLEC7A, TNFSF9, NEDD9, CHRNA6, DNAJC12, LCP2, ERICH1, ZFAND5, ETS2, PER1, TMEM109, HNRNPA1, HIGD2A, UTS2, GPR82, RBM39, CNDP2, RIPK2, ICAM3, HHEX, APBB1IP, FBXO30, XBP1, GATD3, DENND1C, DCK, S100B, GABARAPL1, ETV5, PARVG, DENND3, DCPS, ABCC6, DAPP1, HLA-DPA1, RNF149, JMJD6, BATF3, CD86, CACNA2D3, PTP4A1, PLAU, MAP4K1, CCL4L2, CKLF, YPEL5, N4BP2, ADGRG5, OTUD1, ALOX5AP, MAPKAP1, CLEC4F, NRBF2, PTPN2, JAK2, HERPUD1, TRABD, PTH, HSPA6, CLEC2B, SOCS4, FLOT2, MID1IP1, PLA1A, RSL1D1, CHN2, FYRD1, MAP3K21, EIF4EBP1, CCDC112, POLI, NHSL1, GGTA1, HLA-DRB1, FLII, RAD23B, CCNL1, IFRD1, RAB11FIP4, PLIN2, NUDC, PLEKHO1, GNAQ, BCAS2, ZNF276, NFE2L2, DELE1, EIF1, HAVCR2, TENT5A, CD74, AMY2B, SINHCAF, GOLGA8B, PPP2R2B, MYL11, ZNF618, IGSF6, UBXN4, SLC8A1, ARL14EP, SIPA1, ROBO3, CCDC90B, ZNF211, SERPINB9, CTNND1, LRRFIP1, PDLIM7, VPS35, HSP90AB1, KIAA1586, CCL4, DLG3, PMAIP1, MEF2A, MFNG, SDK2, FAM149A, PKIB, RHBDF2, TASL, ZFP36L1, FKBP5, ZRSR2, CD1B, COTL1, INPP5D, DNAJA1, ABCC4, CDPF1, ABHD12B, HSPA8, FAM220A, NLRP3, CLEC9A, INSIG2, TP53I13, NDRG2, LSP1, NLRP1, TNFAIP3, CABIN1, IER2, FLOT1, CDKN2AIP, C5orf63, SVBP, ARHGEF37, ZNF296, RASSF8, RELCH, CNTRL, HLA-DMA, SPOCK3, FILIP1L, GSPT1, LGALS2, DNAJC17, RASAL3, CECR2, FAM111A, ADAM28, CIAO2B, ARID5A, TLR2, NEK3, IL1RN, RUNX1, TET2, LRSAM1, CDC5L, ACSL4, FCGR2A, THAP11, OSM, CYSLTR2, FUT7, ZNF770, CD69, BLOC1S6, HLA-DOA, PGGT1B, TRPC6, KBTBD8, ATXN2L, SSR1, ANP32A, CEBPB, MT-CYB, USP10, KLHL5, PIGS, ZNF366, ASCC2, EIF4A2, KLF4, PGM2, INSIG1, ROGDI, TAF7, BIN2, SIRAL1, SLC1A5, MYADM, CD1E, TSC22D3, MRPL18, ZBTB10, TMEM52B, PPM1B, C9orf72, DNMT1, ICAM1, TRAF6, MAP2K1, OSBPL3, NXF1, RASSF4, COPS3, CHST14, ZC3H6, ALAD, CXCL8, RHOB, CCNH, HMGB2, JUN, SPRY2, CD80, BHLHE41, CARD8, CHD1L, IL1A, SDCCAG8, TUT4, JAZF1, CYBC1, CD101, SEMA4D, CHGA, CLEC10A, DUSP10, GPX7, ALG2, WNT5A, RAB5A, EGR1, ATG3, RTN1, FAM177B, U2SURP, ZYX, FGR, PLEK2, PPT1, AMD1, TNF, IER5, H3-3B, DBNL, HSPA1B, SLC25A12, SRSF3, GLIPR1, GRSF1, CAP1, GPR65, BIN1, LARS1, FZD1, PRKAR2B, WSB1, GPR183, KLF2, MAP7D1, PTEN, ADCK2, CEP295, DNM2, TPD52, ARHGEF3, PYCARD, IRF5, TRMT10B, KLF9, CYRIB, LIMD2, ADRB3, LIAT1, FGF20, YJU2, JUNB, CCRL2, BASP1, SNAI3, CD58, CCDC6, DDX27, PROC, DUSP5, ARRB2, IRF8, TSPYL2, MIA2, MT-ND4L, FMNL3, DEAF1, SRSF2, SLC25A5, TNFAIP8, USP53, TMEM156, ADAM8, SPTLC2, UPP1, IL16, IZUMO1, ZBTB21, NPM1, ZNF841, CD83, PTGS2, HK2, LDLRAD4, CDKN1A, GAPT, PABPC1, CXCR4, SH3GLB1, HNRNPDL, TLR3, IK, IPCEF1, C12orf75, ARMH1, CCDC146, ATP8B4, BRI3BP, BTBD3, MT-ATP6, HSPD1, IKBIP, VRK2, CYTIP, CLDN1, RASSF7, DET1, SF3B1, PRPF38B, ATP6V1B2, WAPL, HLA-DPB1, PPHLN1, DIPK1A, RPS4Y1, TAGAP, PAK1, PMS1, FOXN2, CIMAP1C, TRPM4, PACSIN2, SHOC2, MIF4GD, PLEK, SRP72, CXCL16, TBK1, LILRA2, FOSB, ZNF354B, CEACAM4, CEP152, STK17B, BRD2, RGMB, HCAR2, ALCAM, HVCN1, CEP350, CD300LB, HLA-DRA, CTTNBP2NL, MT-ND5, PSMD4, SLC2A3, SKIL, DEF6, MPZL1, CITED4, HLA-DQA1, UCHL5, TDRD7, UTP6, TRAF7, SAP30, IER3, PRMT2, RBIS, TCHH, CFLAR, DLGAP4, HEBP2, ARHGAP15, SYAP1, NAA40, RASSF5, OGFRL1, FRAT1, HLTF, CSF3R, HSPB1, TTC13, CARD9, NMT1, TUBA1A, TMEM121B, DNAJB4, ANKRD36B, GPER1, ANKRD22, SLK, PEA15, MOCOS, TIMM23B, NXT1, CMTM3, PUM3, C11orf58, NUP62, PLSCR1, HDAC9, TSPAN32, APOBR, MLXIPL, SCAMP2, FCGR2C, SLC66A3, APAF1, VPS29, ST3GAL4, BHLHE40, MLLT11, EXOSC8, MIS18BP1, ARMC8, AGPAT1, P2RY12, RSRP1, GTF3A, IL18, YBX3, PTGS1, SP110, CPED1, PNRC1, TMIGD3, SRGN, PICALM, RGS19, NT5DC3, IL1RAP, AP1S2, TLR1, RAB29, JDP2, TRIM36, CSRNP1, VSIR, UNC119, SNX10, CEBPG, MAFF, UBB, S100A4, PDE4B, TMEM39B, FYB1, SPOPL, AKAP8L, VASP, FHL3, ATF3, FKBP1B, DDX5, ZFAND2A, SLC38A2, NCBP3, TUT7, HTRA1, XAF1, MGAT4A, CLK1, SPTSSA, H1-10, VASH1, MS4A14, PLAC8, ITPRID2, YIF1B, SUSD3, RNF166, HBEGF, IL1B, PLCB2, SH2D4A, KCNMB1, P2RY6, SMAP2, S100PBP, BTK, RBM48, SOCS1, BTG2, KRCC1, OLR1, TMEM154, SSH3, TENT2, TIFA, ADO, KLF10, FRMD4B, LSG1, HNRNPU, CIAO3, PTTG1IP, PRAM1, RBFA, FAM174C, NFKBIZ, LPCAT2, SPECC1, HSPE1, CCDC50, DDIT4, REPIN1, R3HDM4, COL9A2, PRKAB1, AREG, TMEM107, ARL4A, NR4A3, PHETA1, TACSTD2, LY86, BIK, SRGAP2C, NPM3, DIPK2A, RNF125, RANBP9, SIRT1, TRIB2, B3GNT5, MYO1F, GPRIN3, DMAC2L, ITGA4, HLA-DOB, NUP42, CCL2, LPAR5, ADRB2, IL1R2, SNRPD3, MEF2D, LCN2, PLK2, FCGR2B, BLNK, PSTPIP2, AKR1B1, DAZAP2, TBXAS1, ACAP1, HSPA2, HLA-DRB5, GSTM1, PTGER4, GRPEL1, NR4A1, ALOX5, VNN1, ZFP36L2, FLT3, MIA3, ARL5B, UIMC1, EIF2AK1, STK17A, OFD1, RAB31, YDJC, YPEL3, SRM, RGS10, NUFIP2, PLS1, EAF2, NFKBIA, WAS, HSPA1L, ACY3, CKS2, NFKBIE, PTCH2, HLA-DQB1, GADD45B, SERPINF2, MAX, CYP2S1, HACD4, RAB33A, FGL2, SIGLEC10, RFXAP, PALD1, HDIP1, S100Z, GPN3, SRGAP1, TRMT13, PPP1R15A, CITED2, DEPTOR, SP100, TSPAN33, ING1, SMARCC2, ENPP1, H2BC12, PTP4A2, PCF11, RFC2, LPGAT1, BTG1, RTF2, ANKRD37, CLK2, GNL2, BROX, SLC39A10, ANKRD13C, MYO18A, MEAF6, UBQLN1, DMC1, TCERG1, DNAJA4, LIMS1, EGR2, ESCO1, EPB41L2, TRIM22, RGS1, GSN, CEBPD, KCNK13, PLD4, FGD4, FCER1A, CCL17, SLC66A2, MEF2C, BAG3, HIF1A, FNBP4, PIP4P2, MED15, RNASET2, OLFML3, HSP90AA1, CSK, SRSF7, GPR84, EIF5, JHY, RGS2, G0S2, ZFR, BTBD1, ACTR2
